Paper: PMC8168165
Source: Rummagene, which extracts columns of genes from supplementary tables. Genes are given as human symbols even where the study used another organism, and not in the table's order.

Column: sj-xlsx-1-iji-10.1177_20587384211018389.xlsx-Table_S1-CD83
Caption: sj-xlsx-1-iji-10.1177_20587384211018389 – Supplemental material for Single sample scoring of hepatocellular carcinoma: A study based on data mining  Click here for additional data file
Genes (27): B2M BACH2 BTLA CCL16 CCL17 CCL5 CD1A CD2 CD4 CD40 CD8A CLEC4C CMA1 CXCL10 DDX4 EVI2B GPR146 HLA-E IDO1 IFNG IL12RB2 ITM2C KLRC1 PDCD1 PMCH PRF1 VSIR

Column: sj-xlsx-1-iji-10.1177_20587384211018389.xlsx-Table_S1-LAMP3
Caption: sj-xlsx-1-iji-10.1177_20587384211018389 – Supplemental material for Single sample scoring of hepatocellular carcinoma: A study based on data mining  Click here for additional data file
Genes (25): BANK1 CCL22 CD19 CD1E CD226 CD274 CD38 CD58 CD68 CXCL13 CXCR3 GZMA HLA-A HSD17B11 IFIT1 KLRF1 LAG3 LAIR2 MS4A2 PLAT SELP TBX21 TMPRSS6 TPO VSIR

Column: sj-xlsx-1-iji-10.1177_20587384211018389.xlsx-Table_S1-CCL1
Caption: sj-xlsx-1-iji-10.1177_20587384211018389 – Supplemental material for Single sample scoring of hepatocellular carcinoma: A study based on data mining  Click here for additional data file
Genes (22): AHR BLK CCND1 CD160 CD209 CD27 CD70 CD8B CLEC5A CTLA4 CTSC CXCR5 GZMB HLA-C IFIT2 KDM6B LGALS9 SMAD2 TAP1 TGFBR2 THEMIS2 TPSAB1

Column: sj-xlsx-1-iji-10.1177_20587384211018389.xlsx-Table_S1-Unnamed_4
Caption: sj-xlsx-1-iji-10.1177_20587384211018389 – Supplemental material for Single sample scoring of hepatocellular carcinoma: A study based on data mining  Click here for additional data file
Genes (18): BTLA CCL13 CD244 CD28 CXCL10 CXCL2 CXCR6 CYBB GLYR1 ICOSLG IFIT3 IL3RA LAPTM4B LGMN MEGF9 PDCD1LG2 STAT4 TNFRSF9

Column: sj-xlsx-1-iji-10.1177_20587384211018389.xlsx-Table_S1-Unnamed_5
Caption: sj-xlsx-1-iji-10.1177_20587384211018389 – Supplemental material for Single sample scoring of hepatocellular carcinoma: A study based on data mining  Click here for additional data file
Genes (16): CCL14 CD274 CD38 CD40LG CD79A CXCL13 FUCA1 GATA3 HLA-DQB1 ICOS IRF7 MNDA NECTIN3 PLAUR SLAMF1 TFRC

Column: sj-xlsx-1-iji-10.1177_20587384211018389.xlsx-Table_S1-Unnamed_6
Caption: sj-xlsx-1-iji-10.1177_20587384211018389 – Supplemental material for Single sample scoring of hepatocellular carcinoma: A study based on data mining  Click here for additional data file
Genes (17): AIM2 CD79B CD80 CTLA4 CXCL9 F5 GPNMB HLA-DQB2 ICOS IL12RB2 IL26 IRF8 ISG20 NLRP12 RNF145 TGFBR3 TNFSF14

Column: sj-xlsx-1-iji-10.1177_20587384211018389.xlsx-Table_S1-Unnamed_7
Caption: sj-xlsx-1-iji-10.1177_20587384211018389 – Supplemental material for Single sample scoring of hepatocellular carcinoma: A study based on data mining  Click here for additional data file
Genes (16): FCRL1 GNLY HAVCR2 HLA-DQA2 HS3ST2 IL11RA LILRA4 LTA MMP7 MX1 NETO2 PADI4 PDCD1LG2 SLAMF1 TIGIT TNFSF15

Column: sj-xlsx-1-iji-10.1177_20587384211018389.xlsx-Table_S1-Unnamed_8
Caption: sj-xlsx-1-iji-10.1177_20587384211018389 – Supplemental material for Single sample scoring of hepatocellular carcinoma: A study based on data mining  Click here for additional data file
Genes (16): ADAT2 CCL11 CSF2 FCRL3 GZMB HLA-DQA1 ICAM1 KLRD1 LAG3 LGMN MX2 PHEX SELL TIGIT TNFRSF18 TNFSF18

Column: sj-xlsx-1-iji-10.1177_20587384211018389.xlsx-Table_S1-Unnamed_9
Caption: sj-xlsx-1-iji-10.1177_20587384211018389 – Supplemental material for Single sample scoring of hepatocellular carcinoma: A study based on data mining  Click here for additional data file
Genes (15): CD70 CHST2 HLA-A HVCN1 IFNG IL4I1 IRF4 LAIR1 MMP9 MX2 PLD4 RSAD2 TNFRSF25 TNFSF4 TRANK1

Column: sj-xlsx-1-iji-10.1177_20587384211018389.xlsx-Table_S1-Unnamed_10
Caption: sj-xlsx-1-iji-10.1177_20587384211018389 – Supplemental material for Single sample scoring of hepatocellular carcinoma: A study based on data mining  Click here for additional data file
Genes (14): CTLA4 CXCL9 HLA-DMA IL12A IL33 PRKCQ PTCRA RALGPS2 TIGIT TM4SF19 TNFRSF4 TNFSF10 TNFSF8 TNFSF9

Column: sj-xlsx-1-iji-10.1177_20587384211018389.xlsx-Table_S1-Unnamed_11
Caption: sj-xlsx-1-iji-10.1177_20587384211018389 – Supplemental material for Single sample scoring of hepatocellular carcinoma: A study based on data mining  Click here for additional data file
Genes (9): ANXA1 CXCL12 FCRL5 HLA-DOB ICOSLG IL12B NFE2L3 TNFRSF8 TNFSF9

Column: sj-xlsx-1-iji-10.1177_20587384211018389.xlsx-Table_S1-Unnamed_12
Caption: sj-xlsx-1-iji-10.1177_20587384211018389 – Supplemental material for Single sample scoring of hepatocellular carcinoma: A study based on data mining  Click here for additional data file
Genes (8): CXCL10 HLA-DRB1 IRF1 KIR3DL1 LIMA1 SIRPG TLR2 TNFRSF9

Column: sj-xlsx-1-iji-10.1177_20587384211018389.xlsx-Table_S1-Unnamed_13
Caption: sj-xlsx-1-iji-10.1177_20587384211018389 – Supplemental material for Single sample scoring of hepatocellular carcinoma: A study based on data mining  Click here for additional data file
Genes (8): BMPER CD86 HFE IL1R2 LPXN PLA2G2D PRF1 TNFSF14

Column: sj-xlsx-1-iji-10.1177_20587384211018389.xlsx-Table_S1-Unnamed_14
Caption: sj-xlsx-1-iji-10.1177_20587384211018389 – Supplemental material for Single sample scoring of hepatocellular carcinoma: A study based on data mining  Click here for additional data file
Genes (7): BMP8A HLA-B ICOS IL2RG ITGA2 PDCD1 STAT1

Column: sj-xlsx-1-iji-10.1177_20587384211018389.xlsx-Table_S1-Unnamed_15
Caption: sj-xlsx-1-iji-10.1177_20587384211018389 – Supplemental material for Single sample scoring of hepatocellular carcinoma: A study based on data mining  Click here for additional data file
Genes (7): CCL5 CXCL11 HLA-DRB5 HSDL2 LAIR1 MX1 TBX21

Column: sj-xlsx-1-iji-10.1177_20587384211018389.xlsx-Table_S1-Unnamed_16
Caption: sj-xlsx-1-iji-10.1177_20587384211018389 – Supplemental material for Single sample scoring of hepatocellular carcinoma: A study based on data mining  Click here for additional data file
Genes (6): HLA-DOA HMOX1 HTATIP2 IL21R LCK TNFRSF8

Column: sj-xlsx-1-iji-10.1177_20587384211018389.xlsx-Table_S1-Unnamed_17
Caption: sj-xlsx-1-iji-10.1177_20587384211018389 – Supplemental material for Single sample scoring of hepatocellular carcinoma: A study based on data mining  Click here for additional data file
Genes (6): CD276 FKBP1A HLA-DPB1 IL17B TNFSF15 TRAF3IP3

Column: sj-xlsx-1-iji-10.1177_20587384211018389.xlsx-Table_S1-Unnamed_18
Caption: sj-xlsx-1-iji-10.1177_20587384211018389 – Supplemental material for Single sample scoring of hepatocellular carcinoma: A study based on data mining  Click here for additional data file
Genes (6): CD86 HLA-DRA TIGIT TIRAP TNFRSF14 TNFRSF9

Column: sj-xlsx-1-iji-10.1177_20587384211018389.xlsx-Table_S1-Unnamed_19
Caption: sj-xlsx-1-iji-10.1177_20587384211018389 – Supplemental material for Single sample scoring of hepatocellular carcinoma: A study based on data mining  Click here for additional data file
Genes (5): CCR8 IDO2 IL33 ILF2 MAL

Column: sj-xlsx-1-iji-10.1177_20587384211018389.xlsx-Table_S1-Unnamed_20
Caption: sj-xlsx-1-iji-10.1177_20587384211018389 – Supplemental material for Single sample scoring of hepatocellular carcinoma: A study based on data mining  Click here for additional data file
Genes (5): CD276 CX3CR1 LILRB1 LTA PTGES

Column: sj-xlsx-1-iji-10.1177_20587384211018389.xlsx-Table_S1-Unnamed_21
Caption: sj-xlsx-1-iji-10.1177_20587384211018389 – Supplemental material for Single sample scoring of hepatocellular carcinoma: A study based on data mining  Click here for additional data file
Genes (6): CCR8 CD40 DOK2 HLA-F SLC35F2 TNFRSF12A

Column: sj-xlsx-1-iji-10.1177_20587384211018389.xlsx-Table_S1-Unnamed_22
Caption: sj-xlsx-1-iji-10.1177_20587384211018389 – Supplemental material for Single sample scoring of hepatocellular carcinoma: A study based on data mining  Click here for additional data file
Genes (6): CD6 HLA-G IL21R SCARB1 TNFRSF4 TNFSF12

Column: sj-xlsx-1-iji-10.1177_20587384211018389.xlsx-Table_S1-Unnamed_23
Caption: sj-xlsx-1-iji-10.1177_20587384211018389 – Supplemental material for Single sample scoring of hepatocellular carcinoma: A study based on data mining  Click here for additional data file
Genes (6): AHCYL1 CD14 CSF3 HLA-DMB PAG1 TNFSF14

Column: sj-xlsx-1-iji-10.1177_20587384211018389.xlsx-Table_S1-Unnamed_24
Caption: sj-xlsx-1-iji-10.1177_20587384211018389 – Supplemental material for Single sample scoring of hepatocellular carcinoma: A study based on data mining  Click here for additional data file
Genes (6): BLNK HHLA2 HLA-DPA1 LAX1 SOCS2 TNFSF4

Column: sj-xlsx-1-iji-10.1177_20587384211018389.xlsx-Table_S1-Unnamed_25
Caption: sj-xlsx-1-iji-10.1177_20587384211018389 – Supplemental material for Single sample scoring of hepatocellular carcinoma: A study based on data mining  Click here for additional data file
Genes (5): BMP3 CD244 ETV7 IFIT3 PLEK

Column: sj-xlsx-1-iji-10.1177_20587384211018389.xlsx-Table_S1-Unnamed_26
Caption: sj-xlsx-1-iji-10.1177_20587384211018389 – Supplemental material for Single sample scoring of hepatocellular carcinoma: A study based on data mining  Click here for additional data file
Genes (5): BCL2L1 CD274 CX3CL1 PIK3CD RETNLB

Column: sj-xlsx-1-iji-10.1177_20587384211018389.xlsx-Table_S1-Unnamed_27
Caption: sj-xlsx-1-iji-10.1177_20587384211018389 – Supplemental material for Single sample scoring of hepatocellular carcinoma: A study based on data mining  Click here for additional data file
Genes (5): BMP5 HAVCR2 IFIT2 RRAGB SLAMF1

Column: sj-xlsx-1-iji-10.1177_20587384211018389.xlsx-Table_S1-Unnamed_28
Caption: sj-xlsx-1-iji-10.1177_20587384211018389 – Supplemental material for Single sample scoring of hepatocellular carcinoma: A study based on data mining  Click here for additional data file
Genes (5): ACSL4 CD27 CXCR2 ISG15 XCL1

Column: sj-xlsx-1-iji-10.1177_20587384211018389.xlsx-Table_S1-Unnamed_29
Caption: sj-xlsx-1-iji-10.1177_20587384211018389 – Supplemental material for Single sample scoring of hepatocellular carcinoma: A study based on data mining  Click here for additional data file
Genes (5): BTLA CHRNA6 GPR171 OAS2 TNFRSF10D

Column: sj-xlsx-1-iji-10.1177_20587384211018389.xlsx-Table_S1-Unnamed_30
Caption: sj-xlsx-1-iji-10.1177_20587384211018389 – Supplemental material for Single sample scoring of hepatocellular carcinoma: A study based on data mining  Click here for additional data file
Genes (5): BATF BMP2 LGALS9 REL XCL2

Column: sj-xlsx-1-iji-10.1177_20587384211018389.xlsx-Table_S1-Unnamed_31
Caption: sj-xlsx-1-iji-10.1177_20587384211018389 – Supplemental material for Single sample scoring of hepatocellular carcinoma: A study based on data mining  Click here for additional data file
Genes (5): CXCL14 LAX1 OAS3 TBX21 TMIGD2

Column: sj-xlsx-1-iji-10.1177_20587384211018389.xlsx-Table_S1-Unnamed_32
Caption: sj-xlsx-1-iji-10.1177_20587384211018389 – Supplemental material for Single sample scoring of hepatocellular carcinoma: A study based on data mining  Click here for additional data file
Genes (5): ADPRH CCL28 CD2 CD28 CD44

Column: sj-xlsx-1-iji-10.1177_20587384211018389.xlsx-Table_S1-Unnamed_33
Caption: sj-xlsx-1-iji-10.1177_20587384211018389 – Supplemental material for Single sample scoring of hepatocellular carcinoma: A study based on data mining  Click here for additional data file
Genes (5): CD48 CD53 CXCL3 PPARG TNFRSF4

Column: sj-xlsx-1-iji-10.1177_20587384211018389.xlsx-Table_S1-Unnamed_34
Caption: sj-xlsx-1-iji-10.1177_20587384211018389 – Supplemental material for Single sample scoring of hepatocellular carcinoma: A study based on data mining  Click here for additional data file
Genes (5): ANKRD10 BMP6 BST2 KLHL6 TNFRSF25

Column: sj-xlsx-1-iji-10.1177_20587384211018389.xlsx-Table_S1-Unnamed_35
Caption: sj-xlsx-1-iji-10.1177_20587384211018389 – Supplemental material for Single sample scoring of hepatocellular carcinoma: A study based on data mining  Click here for additional data file
Genes (5): CCL21 CD274 CD40LG OAS1 SLAMF6

Column: sj-xlsx-1-iji-10.1177_20587384211018389.xlsx-Table_S1-Unnamed_36
Caption: sj-xlsx-1-iji-10.1177_20587384211018389 – Supplemental material for Single sample scoring of hepatocellular carcinoma: A study based on data mining  Click here for additional data file
Genes (5): ADORA2A CASP1 CD40 CXCL9 NOX1

Column: sj-xlsx-1-iji-10.1177_20587384211018389.xlsx-Table_S1-Unnamed_37
Caption: sj-xlsx-1-iji-10.1177_20587384211018389 – Supplemental material for Single sample scoring of hepatocellular carcinoma: A study based on data mining  Click here for additional data file
Genes (5): CCL23 LY75 PLA2G2A SIT1 VTCN1

Column: sj-xlsx-1-iji-10.1177_20587384211018389.xlsx-Table_S1-Unnamed_38
Caption: sj-xlsx-1-iji-10.1177_20587384211018389 – Supplemental material for Single sample scoring of hepatocellular carcinoma: A study based on data mining  Click here for additional data file
Genes (5): CD160 IFIT1 IL6 NPTN TNFRSF4

Column: sj-xlsx-1-iji-10.1177_20587384211018389.xlsx-Table_S1-Unnamed_39
Caption: sj-xlsx-1-iji-10.1177_20587384211018389 – Supplemental material for Single sample scoring of hepatocellular carcinoma: A study based on data mining  Click here for additional data file
Genes (5): CD44 CD79A IFITM3 SSTR3 TNFRSF18

Column: sj-xlsx-1-iji-10.1177_20587384211018389.xlsx-Table_S1-Unnamed_40
Caption: sj-xlsx-1-iji-10.1177_20587384211018389 – Supplemental material for Single sample scoring of hepatocellular carcinoma: A study based on data mining  Click here for additional data file
Genes (5): CD247 GRSF1 IL17RD IL1RN TNFSF18
